Paper: PMC8376334
Gene lists read by software from the paper's tables and supplementary files (Rummagene). Names were converted to human gene symbols, whatever the organism studied; row order is not kept.

Column: medi-100-e26948-s002.docx-0-Unnamed_0
Caption: Supplemental Digital Content
Genes (12): CDK4, CXCL8, ENG, EPO, GHR, HSPA8, KITLG, LECT2, NR6A1, S100A10, SPP1, STC2
